Paper: PMC5497057 (part 2 of 2)
Gene lists read by software from the paper's tables and supplementary files (Rummagene). Names were converted to human gene symbols, whatever the organism studied; row order is not kept.

Column: ncomms15921-s2.xlsx-AA_PCa_vs_AA_NP-Unnamed_2
Caption: Supplementary Data 1
Genes (1678): PIK3AP1, CBARP, LACTB, CEL, STARD7, CHAF1B, RABGAP1L, ANK3, CAPN6, ZSCAN29, MDGA1, IMPA2, DBNDD1, RIN3, PCF11, TMOD3, FLT1, RSKR, CRY1, ASTE1, SMC3, DNAH8, NLRP5, PRX, OR1L1, TM2D2, LYAR, ELOVL5, YWHAB, CFAP20, CACNA1A, PIK3CB, CLDN10, AHR, CD47, SLC24A1, APOBEC4, MCUR1, ADAM30, UBA1, PGC, INO80, RINT1, RPS6, CABIN1, PERP, VWA3B, TNS1, SLC2A14, P2RX1, CYP20A1, OR1N2, SPSB4, LCA5, MIA2, SCARF2, SCUBE1, IFNA2, CTSS, ZNF224, GYG2, ATG10, TSPYL6, FAM168B, GPR160, NIPBL, CACNA1H, MCM9, CHRNE, PLRG1, USP37, ITM2B, ISOC1, SGPL1, DENND5B, ELF4, FBXL18, PPP4R4, GLUD1, IFT27, METTL6, CADPS, GRTP1, FERMT3, NOL4L, EDEM3, IGFBP5, B3GALNT1, LAMA3, RBM41, VRK1, PRPF40A, WDTC1, GIP, CUX1, NUP62, HSD17B13, DCAF17, LRFN4, TRPM7, COL4A3, MSANTD2, H2BC21, OR2K2, CCT6B, GALNT3, TMEM178A, ATP9B, TBK1, ARHGEF40, SEC61A1, PRIM1, SUCLG1, ADAM29, PVALEF, MMP10, GSPT1, EXT2, PI4KA, TFCP2L1, UAP1, SLC9A9, MDN1, CREBBP, RUFY3, C8orf48, ANKRD44, UTP20, TEP1, KHDRBS1, CETP, ARHGEF6, TASL, YIPF7, HIF1A, ZNF582, FKTN, ZNF326, PXDC1, GNPTG, SYTL2, GAR1, UTP11, IGSF11, GPX6, NEDD4, NUP98, EBPL, NCAPD3, UCK2, WTAP, IFT88, ZNF267, FNDC5, BLOC1S6, FIBIN, CCNG2, TOX, CTTNBP2, MAFK, DDX21, SPG11, NLRP3, CLPB, ZNF614, NGDN, KIF23, CAVIN2, PCDH17, TSEN2, BPTF, GRK3, NOP14, TMEM176B, SP8, BRWD3, HCLS1, POLR2B, GDPD4, PNPLA5, MTHFD1, TBC1D4, FOXP3, ANXA2R, PLCB1, NARS2, FNBP1, ARRDC3, HMCN1, NMRK1, SSH2, DNAH5, ABCB11, STARD8, ADAM17, FPR3, SF1, ALDH1A3, PIGW, PPM1F, MCTS1, RAB3B, NDUFB1, LRTOMT, WDR49, EXOC3, FSCN2, SH3RF1, ELMOD3, XRRA1, GMDS, RGS22, ZDHHC20, EMP1, OPHN1, GPR156, POLR3D, GADD45G, DNAI4, SLC11A1, CPNE6, TBX6, PMM2, SLC7A11, MRS2, LEO1, CS, SMYD2, MCM2, ITGBL1, LRRC24, ZNF185, PTPRK, GPD1L, HPSE2, SFXN1, CSNK2B, MCM4, RAB18, TWF2, ZNF30, USP16, C22orf23, APBA1, CAMSAP1, CDC123, ETFDH, KRAS, GDF7, SHTN1, YIPF1, BNIP3L, DYNC2I1, RASA2, C14orf39, CIAO2A, SESN1, FGFBP1, LIG3, SERINC5, FAM53C, ZNF470, MAP2K5, IER2, HNRNPLL, PEX1, BMAL2, LCP1, ACTG2, NOL8, OR10S1, ADCY7, CD68, SPATA31G1, ADRB2, PIK3C2G, CENPH, ACRV1, ST6GAL1, SLC33A1, BACE2, TICRR, MOS, TRRAP, PPIF, MPP2, ATP5MC3, TLR8, DZIP1, MYO5B, CD8A, TMEM100, H1-2, AXIN2, SFT2D3, SETX, XPO7, CTNNAL1, OSBPL3, ZFAT, ZNF710, EPB41L3, CHODL, TIMM23, SPP1, CD58, AXL, QTRT2, POLA1, SRA1, NCKIPSD, RPS6KA5, ZFP1, H4C1, SMAD3, GTF2F2, TRIML2, ARHGAP9, DDX1, PPM1A, SLC49A4, ENDOD1, ABCA5, CTBS, WDR91, SCAF11, AKAP19, RBM47, TRIM3, SFRP5, BCL6, ARHGEF12, HEATR1, EGR2, MARCKS, VBP1, FOXC2, POLDIP3, ABCA8, EN2, SLC37A3, GTF2H3, NR2E3, PLEKHG7, OR6C2, PKD2, GABRB1, TP63, IRAK3, KLHL4, PREPL, PABPC5, SEMA5B, SLC38A1, AGAP4, KRTAP13-4, REPS2, ITGAM, NCCRP1, PYHIN1, JMY, PUSL1, GBP7, SLC12A6, CGGBP1, NIBAN3, SELENOP, KAT6A, ZNF225, ZNF586, CECR2, PDE3B, OR4A16, SLAMF6, ARMCX3, USP47, PTPN13, PDCD10, MCTP2, TMCO1, UBE4A, BLMH, TNFRSF1A, XPO5, ADAMTSL4, HMG20A, BORA, SLC7A13, LRRC8C, WDHD1, GPHN, CAPN12, KIF24, SFMBT1, AR, LILRA5, PDHA1, THEM6, ALG9, KIF7, HSPH1, ARB2A, TFDP2, CFAP97, STK11IP, EPM2A, ZNF707, NCAPD2, RASEF, C1GALT1C1, SIM2, ZFYVE26, CRISP2, RECQL4, SLC19A3, MFSD11, HOXD1, STRBP, PPP1R16A, GUCY2F, CHI3L1, TIMM13, METTL4, CENPI, ISYNA1, FLI1, PACRGL, DDX52, MYO9A, HMGN5, RSPH6A, RBL1, SLC43A1, ACVR2B, GGA3, SLK, LSM10, RAPGEF4, SUV39H2, PLA2G4D, SULF1, BPNT2, IL22RA1, GPR34, SNAP25, EPHB1, MYO18B, TMX3, IL1RAP, TBL3, SUCLA2, DCBLD2, UGT3A2, SCAP, EXD3, KHDRBS2, NARF, KDM6A, CDC7, GPR148, NCOR2, CUBN, NCKAP1, PGGT1B, HPN, DPF2, NCOA7, OSBPL1A, SSTR1, RHOD, XIRP2, ARMC2, CDKN1B, ZC3H8, SETD7, MTNAP1, SH3BP2, LCT, RPS6KA4, ASIC2, TTC23L, TM9SF1, SFRP4, RNASE6, MARF1, ZNF117, HPCAL1, GMEB1, BBS4, PHIP, SPEN, IFRD2, GTF2E2, MAPRE3, VPS13A, ADAMTS4, LRRC4C, GARIN6, GHRH, GAPVD1, RBM45, ERO1A, CD24, SPEG, NDST1, SLC27A2, PPM1J, CKAP2, HHLA1, MACF1, DOLK, MALT1, ATP6V1D, RFX8, ZNF354B, HAUS2, MAP7D2, HIP1, MTIF2, DOCK4, PDE4B, TTLL3, ANGPT4, ASB1, LONP2, PSMD14, SECISBP2L, CAMK2N1, AZIN1, PLCB4, IL16, GNPTAB, SMARCA4, SMIM14, NRG1, MYO9B, SRRM2, CYP19A1, BAX, NOL9, RBMS1, MLXIPL, SLCO1B1, SLC30A7, URM1, PABIR2, DBNL, RRP8, LSG1, ST8SIA1, RNF139, IQCC, ALOX5, SLC38A2, CCSER2, ACO1, DENND2C, TMBIM4, SAMD9, UBR1, ICA1, HSPA4, ABCD1, NEK7, TDO2, TMEM126B, BIVM-ERCC5, OR6K6, GABARAPL2, PTBP3, DIAPH1, B3GALT6, TRAF1, SUOX, ABHD17B, FGL2, RIBC1, ATP13A2, COMMD2, CES4A, TMEM123, AGT, IREB2, PALB2, RAE1, MTF2, WDR7, PIK3CA, TRAM1, RMDN2, NADK2, IFNAR1, POLR1C, EP300, PCLO, C4B, PSTPIP2, GATA2, CCP110, PMEPA1, SLC34A2, SPON2, IFT172, STRADB, AMACR, PRCP, INCA1, RIPPLY3, ACD, ZNF160, SLC16A2, ALPK1, KCTD8, CHST13, ALG8, RARS2, GBF1, TRAF3, NEURL4, PTPRC, GSDMD, GRIN2D, WEE1, PHKB, SLC30A1, STPG1, TRMT11, ORAI1, ZBBX, SLC30A5, KLF11, ATP6V1C1, ESAM, LRRC19, MDH1, SFPQ, GTPBP4, OTOGL, AFF2, AP3D1, EPB41L4B, MAGEA10, GNL3L, MEGF10, MOCS1, DMXL2, CFAP161, ARNT2, SPTAN1, GOLGA2, RUNDC3B, FAT1, TXNDC12, UHMK1, IL10RA, TGFA, KIF25, CCDC68, PER3, ZFAND4, OPA1, PROK2, FHOD1, C19orf47, USP49, PPME1, TENM1, WWTR1, SERGEF, FAM20A, RBM38, LAMA1, NBEAL1, ATP1A1, HOXC6, KCNV2, PAIP2, PRSS22, STK31, BUB1, KLK7, RIN1, ZNF324, CC2D1A, SLC7A1, RAD1, DYM, IFI30, NINJ2, TINAGL1, IGF2R, APBB1IP, FOXA3, TLN2, ZNF419, BMP2K, OSBPL8, QRSL1, PIGG, TOGARAM1, ZNF777, CFAP107, CYP4F12, WWC3, SOX10, SERPINB13, PSME1, EXOSC4, DNAJB6, DLG2, AVPR2, SLIT3, CDH4, SMARCA1, CCDC91, TWIST1, GTF3C4, RBBP5, MTOR, ZNF445, CRYGS, DYDC2, GRIN3A, KRT39, ECE2, NRM, HSD11B2, ZNF385A, GZMB, PHF14, TUBB3, TCF7L1, CHGA, NMT2, MIS18BP1, KLHDC9, VMA12, CXXC5, SCML2, RAB11FIP1, HNRNPA1, CXCR4, STX12, REL, PCGF1, CTPS2, ODR4, ITFG1, KLF4, IGSF22, KIF21A, ALKBH5, SORL1, CLUL1, WDR83, INTS14, CAPS2, SEC63, ANKRD11, EIF3J, AIM2, DEF6, GET1, GPD1, CARF, CIDEC, CADPS2, FBXW12, GUCY1A1, DLG3, PKM, PRMT2, MICU3, KRABD5, CPD, SRPRB, PAN2, COX6B1, GGT6, NGF, LZTR1, WDR27, SLC6A4, COA7, GMFB, VTN, PPP2R3C, ALG6, PLA2G3, CLN5, TMEM74, RC3H2, CCNO, STN1, MAGEB10, ZFYVE9, FBF1, PPP1R15B, RNF19A, CD226, PDS5A, NCALD, TRIM13, JADE2, ABCC4, CCDC110, DDX59, GOLIM4, NOS2, C2CD3, STAT1, FMO1, ARHGAP24, CEP104, DNAJC22, ZNF282, NFIA, DHX40, CLYBL, CRK, UBA6, HACE1, ERMAP, CORO2A, SEC23B, GUCD1, MAPK10, COXFA4L3, COL24A1, GGN, TUBGCP3, HCAR1, CABP7, VAPA, AK8, PAK1IP1, TBKBP1, UBE2A, FBXL8, SULT1E1, DNAJC16, HLA-DMA, WDR11, PDK1, CYP2E1, ATM, FCHO2, LONRF1, ZNF20, PSME3IP1, LDLRAP1, FBXL22, RNF170, BPIFC, DNAJC9, ASAH2, ZNF197, GBP5, TP73, PCTP, PENK, PWP2, ARHGAP35, ZNF483, DYNC1LI1, SNX11, MYRFL, IL17RA, SULT1B1, ANKRD30A, DBT, CORO6, FSIP2, RFC5, BBS9, PARVA, CYP2J2, EPCAM, FCHO1, PHF20, STRN3, DEPDC1B, SLC6A18, LILRB4, GDF11, PQBP1, PDPR, SLF1, USP3, ELP5, PAQR3, OIT3, SLC27A6, KCTD12, ACSL4, PRDX4, GM2A, GTF3C3, GRM1, SEC22A, SACK1F, MT1M, SLC17A5, GEM, IQGAP1, GPR65, DNM1, GPR179, CDCA5, CHST9, BICRA, ROS1, ZER1, HECTD2, LRRC1, COBL, PPP1CB, MAL2, ATF7IP, DAB1, PIAS2, SLC20A1, FUT9, MKKS, SRARP, MICU1, DAPP1, XKRX, GTSF1L, TCEAL8, TMC5, QSOX2, CPVL, RBM22, CLEC7A, CFH, ARHGAP27, OR2B6, ANKRD13A, RAC2, ZC3H12A, SLC39A13, AKAP1, RAB8A, MBOAT7, SAMTOR, AHI1, TIMP4, KRTAP10-10, BPIFB2, SNX29, KCNQ3, PLEKHS1, KCNC1, DUSP10, ZBED4, DIS3, ADGRB3, UTS2B, ATPAF2, CSMD3, SYT4, SEL1L3, FAM193A, GPR37, ARAP2, DACH1, SPTBN2, SEL1L, RNF167, BAZ1A, CARD6, KPNA5, SREK1IP1, SOX21, PRF1, NABP1, INPP5J, L3MBTL3, TIMM10, TERB1, SPART, BOK, HSPA14, RUFY2, DAB2IP, MBD6, CLDN8, ATP6V1G3, PDE7A, ZNF366, PTPRE, ERVW-1, P2RX6, SCUBE3, FAN1, KANSL2, LNPEP, ELAPOR2, NECTIN1, HEBP2, ORC3, PRR5L, TAGAP, CPM, IGLL5, ADGRB2, ABCF1, AMER1, MAP10, BAZ1B, SLC22A15, CEP57L1, RBL2, FAM111B, OR11H4, ANO1, DENND4A, MACROH2A1, LHFPL2, LRIF1, RNF10, BCCIP, POLA2, STXBP4, CABLES1, SPPL3, CLEC10A, UBR5, NR1I2, RNF113B, SCRG1, FAM222B, SLC26A2, CAPN13, NFE2L2, CCNP, KPNA4, FGD4, VWA7, DAPK2, SLC10A2, SPPL2A, MAGT1, RFXAP, CACNA2D1, TGM6, CDH23, TMEM182, IL22RA2, NSMCE3, PITX2, RTL6, CIITA, CLEC2D, LGALS4, TRH, CNTLN, CNPY2, MCC, PUS1, PRKCA, NR6A1, ABCC5, CHD9, NPC1L1, ZNF638, PECAM1, PARP4, NAA16, UROS, IKBKB, RASGRF1, MAN1A2, DNAH6, ITGA10, KLKB1, SUCO, ZNF410, MIGA1, USP7, LRAT, MIPOL1, DNAJB14, HCAR3, BIRC3, BCAR3, SIK2, SERPINA6, CLVS1, LATS1, TAOK3, NUDT22, TPP2, SLC9A7, HEYL, GCC2, APOL1, STAU2, NME8, UBE2Q2, IMPDH2, PCSK9, FSCN3, DYNC1LI2, CFB, ACBD5, PTPRT, ZNF461, SLC22A7, EPHX2, FAM3B, CMTM4, MED19, FAM120A, DNAJC30, MED13L, NPR2, ZNF83, NUBPL, SUN5, ZNF560, CYP27B1, SUPT5H, EPRS1, SLC35D2, LIMS2, OR1G1, CWF19L1, SEMA3D, ASB17, IDO1, DLK1, SLC25A3, MMRN1, KHDC1, PITX1, CISD2, LRRC31, PMS1, KASH5, TRIM27, PDLIM5, CCDC120, DUT, ARHGAP32, SLC4A4, MYC, B4GALT2, MYO1E, SESN3, ZMYM2, CEMIP2, FICD, RARS1, PLOD1, GGNBP2, POU3F2, UQCR10, TGFBI, BTN2A1, RAMP2, PDIA5, DENND2D, TOMM6, SLC6A2, PLCG1, ESCO1, ITIH1, IL32, IHO1, CITED4, RECQL5, C17orf58, PCDHGC3, HERC6, PKP4, PIK3R1, C10orf67, SULT4A1, PLXNC1, PRLR, CDH22, STXBP5, TMPRSS2, TFPI, EIF2AK3, ACYP1, MARCO, HS3ST2, TBC1D5, UGGT2, TAOK2, SGK3, POP1, ATP8A1, C3orf38, CCDC150, PSMA1, ADO, WDR46, SPAG7, CEACAM1, NECTIN4, KLHL2, GPRC5B, HOXA3, RAB20, FRYL, GLCE, FAM117B, ERCC4, APOA4, PFN2, ANKLE1, RIOX1, SLC35E3, CA5B, OR6C3, LCOR, PPP4R3A, LRATD2, MMP7, PDXK, PDE3A, FGD6, RBM6, MARK3, ERI1, ITGAV, C11orf16, PSMC5, OR52N5, ASB18, HSF2, OR2AE1, DLX2, GIMAP4, PIK3R5, EMC6, PDCD7, TRAPPC8, PRAME, MIOS, KICS2, UBXN10, ARAP3, CFAP47, NIPAL2, DENND1C, ACSL5, MKRN3, LY75-CD302, PAX8, PARPBP, VAMP1, TELO2, FANCF, APOLD1, LTBP3, SLC7A7, IQCB1, ETNK1, MARVELD3, GARIN5B, PGF, USP6NL, HS3ST3B1, SLC12A2, SLC6A15, MUS81, NCOR1, LARP1B, FBXO22, HIF3A, NDUFA3, GHDC, PREX1, GRB14, ANAPC5, RAD23B, BAG5, SERTAD3, PBRM1, C5orf22, PPT1, GOLGA1, ATG4A, DCP1A, CNTN1, DNMT3L, CXCL10, CYP2R1, PSMD5, KANK4, TMEM245, BCAN, DNAJB9, S100A11, SERPINA1, USP50, NAV3, PEX5, NXF1, PSORS1C2, SPATS2, IARS1, IL18, PCDHB9, TMEFF2, UBXN4, TAS2R5, LARP4, SNX25, HEATR6, SEPTIN11, WWC2, PLK3, NIN, POLQ, RELT, FMNL2, MYO3B, UQCC1, DARS2, GNS, NMT1, TOP6BL, ADAM12, EYA2, TRIM46, AFF1, IRAK4, GIMAP1-GIMAP5, ZNF467, PCDHB15, CUL4B, FA2H, TBXAS1, RARRES1, ROBO1, BRD4, RIOX2, POLR3K, ATRN, OR2T12, CDC37, IQCH, PEX26, SIRT5, SH3YL1, LAD1, TMED3, GDF10, FBRSL1, CPNE8, ENPP2, BTAF1, CLDND1, MFSD1, KRT80, CYRIB, MMP3, CITED2, SPOCK1, NRG4, RBM12B, NKX2-8, MLIP, CDK13, VOPP1, BCL10, OR7A10, AUH, GPN3, TBX19, ITLN1, KLF15, SYCP2L, TRAF3IP3, TRMT9B, THAP10, MICAL2, FCRLB, HSPA13, IL18BP, CEP350, NCOA2, ST8SIA4, TAS2R4, LTBP2, CASP1, SERPINA9, PSME4, CRB1, PCDHB2, LYN, OFD1, PLCG2, PLEKHA6, GALR2, PCDHB10, DHRS1, PKMYT1, CCND2, RGS1, DOCK7, WWP2, CKMT2, CDA, TRIML1, MEAF6, CIPC, DNAJC11, JAG1, PPP1R36, SNX5, CDSN, PPFIBP1, FOXF1, ARL3, SP6, TSHZ2, TMEM215, PSMD7, XPA, CASP3, RPS6KA3, MTCH1, GANC, ADGRE2, DNAJB11, AGBL1, ARNT, PRSS50, TSPYL1, DDC, DHX35, TMLHE, PGAP1, TGIF1, NAB2, ORC1, TMEM179, EIF4A2, KDF1, AGTPBP1, PNPLA3, VLDLR, AP5M1, GOLGB1, RPS6KC1, GTF3A, PAEP, GPIHBP1, TLK1, PPARGC1B, SLC26A8, LPAR6, KBTBD8, ZNF227, WDR26, APOBEC3C, PRKDC, FGFR1OP2, PRKACG, PTPRD, C2orf69, EIF3B, TAF12, USP31, MYORG, ST8SIA3, THEMIS2, SND1, MAP4, PLA2G6, SYNE2, ELANE, RAP1GAP, APOL3, FOXN2, NUFIP2, HSPA12A, CRIM1, SDHAF4, PHF20L1, CAMK1G, TAP2, CALN1, SIM1, CASK, SMARCB1, FPR1, ERICH3, ACSM3, CAAP1, NFKB1, TRIM33, MFAP2, GABBR1, KDM1A, VSIG1, PKN2, MFAP1, KIF20B, CEP290, RAB24, CALCRL, SCG3, MRC2, DSC1, HEATR3, EPB41, TNNI3K, JKAMP, RHOA, PDLIM2, CLPSL2, INF2, GJB4, KIAA1586, CSTF3, UBQLN1, SLC25A19, CMAS, ARHGEF11, AKAP9, TOP2B, NLRP13, P2RY4, PRPF3, STIM2, LDHC, DBI, SLC35D4, SOX8, SLC34A1, CD1C, TRPC3, EIF4G2, ERAS, CYP4F2, TMEM204, KIF1A, CD53, SUDS3, JPH4, HEPH, ACTMAP, ADAMTS14, NLRP14, EED, RASSF6, TMEM129, SLC16A1, THBS1, C1R, CUL3, SLCO4A1, INTS10, ZNF575, CCDC7, UACA, SAFB2, PPP1R13B, FZD5, MLN, HMGN3, CDKAL1, EIF5B, TNFRSF19, DOC2B, HSCB, PIKFYVE, NCKAP1L, SYK, PLAAT1, TOR2A, ACTRT3, SERPINA3, SRSF2, NKG7, SYN3, STARD3, ZNF398, CD44, UBD, TUT7, CDH16, ALKBH4, MAP3K4, LRRC52, SAFB, HSD17B11, PTPN1, VPS50, PRICKLE3, NGFR, OGFRL1, CDC23, PRR5, SLC15A1, IGDCC4, TFF2, ABCB4, TGM1, CMKLR1, AMBP, ETV6, HERC1, ADSL, PLEKHH3, ADGRL1, ZC3H15, RMI1, RAB7A, TRPM4, HDAC1, ZNF691, ENTPD4, MLX, ATP8B3, FBP1, KRABD4, DTNBP1, LETM2, SLAMF7, PCDHB16, E2F2, WARS1, MARCHF5, OR9Q2, ASB14, CD69, CARMIL3, MRPL48, SLC25A34, ARF1, LANCL3, ATP5F1B, SOS1, CNTRL, ITPRID2, RNASEL, FAP, ACAN, STARD6, NCOA3, SP4, NAT16, MRPL45, PPTC7, PTPN4, SAMHD1, CNOT7, PIH1D2, EXOSC2, TUBGCP5, FRZB, CD83, GPR132, SPIC, YARS1, FBXO4, SUPT20H, FGF3, DNAH10, HMGXB4, NDC80, HINT2, KY, GUCY1B1, FAM120C, MFNG, TFAP2C, FAM131A, XIAP

Column: ncomms15921-s2.xlsx-EA_PCa_vs_EA_NP-Unnamed_2
Caption: Supplementary Data 1
Genes (1241): PRDM5, FTCD, POLR3E, CTCFL, LRRC36, INPP5F, COQ6, CD226, OR11L1, SRRT, PACRG, PPDPFL, EEFSEC, COX15, IL18, SLC39A13, DDX19B, PDHA2, TMEM161A, PPP1CC, ALDOA, RNASE7, TULP3, MTMR3, SLC38A4, LY6G5C, CD40LG, MFSD6, CLEC2A, MTG2, CSMD1, CSPP1, LCN2, ZNF267, ADAM30, SLC13A3, UGT2A1, TNC, GDF2, CHI3L2, TBCD, DUSP1, ASAP1, RAB3D, GPC5, SLC39A7, SELE, SLC52A2, YAF2, PRDX2, PTPRR, SSR2, STIMATE, FAM181A, HEXD, IFT81, CSNK1G1, GFI1B, IL5RA, RBM14, TTC39C, CUBN, RPL15, MAP3K19, LGALS2, SLC27A2, ST3GAL3, GRID2, AHCTF1, UBD, PIP4K2B, LIMS2, AKAP13, SLC10A2, DSCAM, MEIOB, INF2, FCAMR, MAZ, SNAI1, HEXIM1, IFNA2, TLR8, TGS1, TRPC3, EIF3K, TNFRSF11B, STAT4, TYK2, SHOC1, ASPM, SPDEF, ZNF649, GNB1, PNO1, VTCN1, CDH10, IL1R2, HERPUD1, MINDY3, CLEC2B, P2RX1, SAMD9, GGT6, MDM4, CFAP65, EMC8, UNG, NCF2, NKD2, CDH19, FGFR2, PSMD11, MMP10, DUSP21, SYPL2, DPY30, ADNP2, HPS4, KRTAP13-1, TARP, AMT, DAG1, ZNF407, DUSP11, CTSL, UBAP2, GPI, PPP4R1, MRTFA, IGF1, CALCR, ERVV-1, CBS, QTRT1, BATF, SNX1, BUB1, MOGAT3, QTGAL, CENPT, PRR22, DNAJC16, GET1, PSMA1, TRAF7, TMEM59, CD9, MME, IL18RAP, IQCC, SATB1, ATPSCKMT, ERVMER34-1, TRIM23, BCL11B, MTBP, RAPGEF4, FPR2, ZNF439, SYCP3, SLC35A2, CYP2C19, SLX4, ZAP70, BSN, DDX17, C12orf57, ASB5, CABIN1, ARMCX3, GTF2H3, CD247, RTL4, SLC13A4, PLEKHB1, RPP25L, SLC34A2, AAAS, ARL6IP1, NFKBIE, RAB38, SHROOM3, ADGRF1, FAM177B, CAPN2, INSIG1, POLR2H, CBFA2T2, SLC35B3, NASP, BDKRB1, DSG2, DYNLL2, NR1I3, SCRN2, CFAP92, ERG, VNN2, MTRES1, SPATA2L, NTSR1, CSTPP1, OSBPL5, TIAM2, ACP3, RABEP2, OAZ2, PMAIP1, SCNN1G, GBP5, PDCD1LG2, INSL4, CCDC88C, UQCC1, KLHL13, ANXA1, TBC1D20, LUZP2, CDC23, CCDC91, MMP20, MATR3, BCAR3, CRYBA4, MYOZ1, RAB2A, ZCCHC8, MOGS, PGC, DSG1, AIRIM, SMAD5, SLC22A7, PLEK, PI16, CFAP47, IL1B, NAPB, NPPA, ZNF765, MISP, OR2W1, CACNA1D, BEND4, APCS, MYH4, DQX1, RBM3, NR1I2, CCDC73, SARM1, PLAC8, PDZD4, ATP9B, UQCRC2, ETV1, ANKS1B, ITGA4, ALDH1A2, DNTT, ITGA5, CYP26B1, SAPCD2, RHOBTB3, SLC23A2, SETD5, FOLR3, CCDC60, CD52, BCR, TAP2, PKHD1L1, P4HA2, THEMIS2, ITGB6, FBXO6, TRIM22, RHOT2, APBB1, PRKAG2, C11orf21, KIF6, PTPRJ, GATD3, PARP6, RAET1G, HECW1, IL2RA, NR1H2, SOX4, FSTL4, C14orf39, RCHY1, CLU, AHNAK, EOGT, LEAP2, VPS13A, PLEKHA1, SLAMF6, SELL, DRG2, PPP2R3A, SFXN2, TK2, ACAA1, DUS1L, EIF4ENIF1, TBXT, BPIFB1, PIP4K2A, PRKACA, SAXO6, DOK2, CDYL2, CD96, TENT4B, CECR2, RALGAPB, PIK3C2G, PITX3, CXCL13, SLC6A7, FGGY, PJA2, PGAP3, ACVR2A, PCBP1, EPG5, CDCA4, ARSL, SHMT1, MSL3, KRABD2, DDTL, IRAK3, DEFB118, OXNAD1, RCBTB1, AR, RBMS1, ALOXE3, RNF43, PYHIN1, P2RX7, ZNF568, LAMP3, GABRA4, RILP, FNBP1, SLC1A1, ZBTB20, ESS2, ABCB9, TERF2, FAM107B, CSNK1G3, HLA-DPA1, CCNI, CYP1B1, PRG4, AKR1B10, NAV1, PDE2A, GZF1, GRIA2, ACOT13, SLC22A25, POMT1, LRBA, MFAP3, GLYAT, PPP1R14C, BARD1, ZBTB41, AP5B1, ESYT2, NECAB3, ZNF136, PEX5, SMARCA1, SUMF2, EVC2, DNAH7, TMCC2, LARGE1, IL31RA, SCARB1, SSX5, CYTH2, KCNE3, RORC, GATA2, CDCA7L, MCUB, MRPS16, MAU2, KCNH7, SLC45A2, YTHDF1, PODXL2, ZKSCAN5, STOML2, OR6Y1, RSU1, ANKRD46, TOM1, BMPR1B, IMPA1, TRAF5, KLK6, NANOGP8, TAB1, GBF1, LGI2, FSD1L, DNAH5, CA3, PPL, PLAA, NPR2, SUMO3, APP, PGAP6, ZNF19, TTC13, MET, TLX3, GFAP, AGFG2, BHMT2, LGR5, NEU2, PTPRC, N4BP2L2, OSBPL10, IFT38, NMUR2, MAPK11, LYSMD4, SSMEM1, SYMPK, PPP6R2, DTX3, ZMYND12, MEGF10, PKD2L1, YWHAZ, PFKL, FBXW9, CCBE1, GPBP1L1, MCAM, SCIMP, MSMB, LRRC70, IFRD2, ATP6AP2, MRPL10, LTBP1, ZFP69, USP6NL, GYPA, BAK1, CREB1, CNNM3, HNRNPA0, EPS8L3, RHOU, GTF3C5, VDR, XYLT2, CCDC40, KIF4B, ECHDC2, CHEK1, CTSS, TMEM108, ENTREP1, CFAP410, CSTL1, APBB1IP, BZW2, SH3GLB2, OTOP3, IL31, DFFA, LILRB5, FAM111B, IDO1, TOMM6, TELO2, SEC23IP, MEAF6, CDC42EP3, C5orf15, TAGLN, CD44, FRMD7, METRNL, KIAA0319L, PLK4, NEK5, DPP4, EAF1, LAMTOR1, ACAD8, MAP3K11, CD180, COPG1, ATP11C, BSG, AKAP4, ST8SIA4, ADGRE2, SMG6, CSNK1A1, CNDP2, LTF, TIMMDC1, CTSF, POC1A, MAST2, NAT1, NCS1, PIM2, PGM5, ALK, TM7SF2, MGAT4B, RAET1E, STEAP4, ZNF175, TXNDC8, PRPF8, CD177, BIRC3, PDK2, TLR1, CKM, RAD54B, FASTKD4, GABRB3, PPFIBP1, SETD7, AFG2B, SLC35A5, BMP5, LYPLAL1, OVGP1, PAK3, WNT2, AFM, KIF19, SLC39A6, TAMM41, ADGRG2, ADAMDEC1, TMF1, GRWD1, LIMD1, FAM120A, OR10J5, HDAC5, P2RY10, TWIST1, ADH1C, MAP2K3, FAM177A1, TSEN34, CFAP61, THBS4, APLF, BCLAF3, CAPNS1, CUTA, SEL1L, COL1A2, ENAH, CDH9, P2RY14, VPS28, SUGCT, RBAK, ANGEL1, SLC22A10, BEND6, DAW1, MS4A10, UBQLN3, MXRA7, KIR2DL5A, FOXO4, KDM8, LARGE2, CDCA3, PLEKHM2, NT5C1A, LRRC61, OR4E2, PDE1C, TAGAP, CD58, HIBADH, CEP20, TMEM71, CIITA, RNMT, CHST14, HOATZ, PCSK6, HYAL3, RIMBP2, TESK2, SLC2A14, DIP2A, SMPD4, CDK12, DTL, GLMN, NEB, ZNF343, UTP15, SPRED2, APEX2, ANP32E, ZNF460, XPNPEP1, WNT10A, ATP7B, PYGO2, CFAP57, TSPEAR, P2RX3, EFNB2, RANBP17, TRA2B, ARPP19, PACSIN3, MCF2L, TNFAIP8, SASH1, INTS9, IGFBP2, ADGRV1, WFDC12, SPPL2B, PRSS48, ABCA2, ENOX1, NCBP3, HHLA1, TMEM184A, PDE4D, GABRP, CFH, ECM1, GPLD1, BLM, VSTM1, ABLIM1, TOP3B, RNF125, ALAD, KIF14, WASF2, ZNF493, LRRC9, FYB2, KDELR2, U2AF2, SEMG2, APOL4, PUS10, TMEM272, KAT8, COL9A2, COLGALT2, DLGAP1, PCBD2, KPNA3, PSPN, TRPC6, SLC25A20, THAP7, SPIN2A, UXT, NSUN6, MEIS1, ZNF85, SYNDIG1, RFX6, OR10H1, SPP2, CUZD1, PROM1, RPE, KYNU, NADK2, GAPT, VWA3A, CCT3, RBM23, SLC25A22, LIPT1, C6orf58, RNASEL, IL2RG, BTAF1, SLC5A5, ELMOD3, ITGAL, ABHD10, CEMIP, TAOK2, MMP7, ARHGAP25, KIF11, CIPC, GLDN, CCDC181, FAM151B, ZBTB16, TTC31, IFI16, EVI2B, EYA1, RPL37A, TBC1D14, VCL, OSM, PDIA5, TUBGCP6, WDR87, DGAT2, ST20-MTHFS, WNK2, CST3, ZNF521, GABRG1, SFRP4, COMT, C17orf75, CADM3, EPHB6, TCAP, TM4SF1, AMACR, ABCB8, MFSD2A, CAB39, NAA16, ATOX1, HNRNPM, SLN, PHTF1, IAPP, LIMA1, KYAT1, FOSB, PI3, UGGT2, CPNE4, PACSIN1, SCN1A, ALDH3A2, ARK2N, CXCR4, MSH4, OR2A2, TCN1, SMUG1, TCHP, MAEA, GPR183, ILK, RAI2, DHDDS, DDX27, POMT2, LAX1, PNMA6A, OR5T3, ADAMTSL1, ZNF804A, INTS11, YPEL2, SLC5A7, CENPU, SMR3B, SIM2, TKFC, BIK, PRKAG1, GSTA1, RPP38, PARP10, CDC20B, LZTS2, CORO6, ATP1A2, GHDC, PLIN3, RARS1, INTS14, RNF8, CD1E, RABGEF1, APCDD1, PBDC1, HIRA, UGT2B15, KRT34, AKAP10, IFNG, RBM4, TAFA4, UBALD1, GNPNAT1, SH2D1A, REG4, CFAP263, FAM3D, CHDH, SPPL3, CLSTN1, VEPH1, CXCL5, AQP4, ARHGAP15, NOL4L, KRT23, WIF1, SLFN11, CDK2AP1, C10orf67, OLFM4, RNF216, ATP6V1G1, TRIM52, TMEM101, HIRIP3, NDUFB8, CLCN5, ZNF410, METTL6, FARSA, CTSZ, CD2, THADA, SLC35F2, KCNJ10, OR51E1, TNFRSF21, RANBP10, ZNF337, TRMT6, TSC2, CCDC138, TTLL2, CD72, PLOD3, UFSP2, IKZF1, KSR2, ATXN2, SERTAD4, CDK19, ALG12, CHKA, NSF, SP1, TBC1D8B, MICAL2, ALG1, TNPO3, RPSA, SLTM, SPATA20, ZNF843, TSHZ3, PGD, PATZ1, OR8U1, MFGE8, NRAS, FAM53C, DBN1, PTPN22, ADISSP, CLDN10, PMEPA1, MYH3, RPS6KA2, PRDM1, CAP1, GPBAR1, CCT6A, SASS6, OR6V1, IMMP1L, MRPL21, PAPPA, CD3E, IMPG1, RBM15B, UBE2O, RFFL, ANXA5, KCTD13, GCLM, ANKRD7, CACNA1C, DDX54, TRIM42, PREB, CCR4, EARS2, ACAP2, CLEC2D, MANEA, TENT5C, B2M, OR2H1, KCNA3, DNAI4, POLL, CCDC116, SLITRK2, SCAP, TTK, UCP2, CASQ1, SYT1, TTLL12, AQP1, CTIF, FOXJ2, H3-3B, RNASE6, MCM5, VAV2, HDGFL2, SPDL1, PLXNC1, DMC1, FXYD2, PHYKPL, BUB1B, WDR7, CD48, SCLT1, PPP4C, NRAP, GSN, ABCA13, POLE2, LRP5, ACOX2, MAP2K1, RLN1, AP1G2, ARL13B, NRG4, SMIM2, SPRYD3, AIF1, TMEM61, RAB1B, VWA5B1, NMI, ZNF654, TG, TP53I3, CXCL17, ARFGAP1, MAOB, SLC17A3, TRIM49, FAM135A, OR2Z1, PASD1, PIWIL2, PGLYRP3, CEACAM20, CLIC5, CNBP, CCDC150, STC2, CYB5R1, PTPRZ1, SEMA3B, ARFGEF3, NELL2, CP, TESC, MYOCD, TPRN, B3GNT4, CNOT12, PRKCQ, PPP1R3B, SIDT2, CLBA1, VWA3B, PAWR, MTHFD1, FAM222B, BIN2, WFDC5, GARNL3, NEDD4L, INPP5J, VXN, FFAR4, MRPL30, ABCA10, IARS2, BAIAP2, BCL2L2, MYO1C, IDH2, POC1B-GALNT4, MKI67, GPR65, MAGEB10, RSL1D1, IDUA, ERBIN, RAB7A, SLC50A1, TPCN1, E2F7, UBE2V2, SPG11, CRYGS, FMOD, TTC5, R3HDM2, ZNF558, AACS, FYB1, HYAL4, ASB17, IGF2BP2, RAP1GAP2, MYRIP, PFKP, KY, GK5, AMIGO2, ZNF691, RELL1, LRRC45, MAGEC2, SERINC2, CCDC169, SF3A2, SYAP1, PLD2, MTSS2, TNFSF13B, ZNF841, CILP, DLAT, POLQ, SCN8A, LY86, SH2D3C, EPHA1, MGAT4C, JAKMIP1, C6orf141, SFPQ, HCN1, CUL4A, IDI1, FNBP4, GRM2, ZNF282, ALDH1B1, LRRC19, TDRD1, ITPR3, CA8, IDS, WDR3, UGDH, SLC39A8, CAPN6, IFIT2, UBAC1, KRTAP5-1, ABHD12B, WDR55, ME2, CGAS, OR4D6, PDCD4, PNPLA7, NPHP4, GADD45G, ELMOD1, PITRM1, OR52B6, TAS2R1, HAVCR1, CWC27, OR10S1, CBL, B4GALT7, RTKN, NLRP14, CD84, RIDA, CAMK2B, NRBP2, RGL2, CD27, DEDD2, GABBR1, SPO11, MINK1, EPHX1, GZMK, TPD52L2, CXXC1, SLCO6A1, PRAMEF2, PTGES, NCAN, MAN2C1, KCNN4, TUBA4B, RIN3, CHD6, FAM222A, GREB1L, PCGF2, NT5C1B, ADARB1, NIPSNAP3B, TACR2, TLR10, ABLIM3, ZNF253, DMGDH, HLA-DQA2, IL23R, PPP1R11, GPR171, ANO2, ASPDH, CDK15, CTPS1, MOB1A, PTK2, CCDC197, ZNF488, IQGAP2, IPO8, PPP1CB, TMPRSS2, SRP54, RBP5, CRYM, CPE, DEPDC1B, DMTN, SLC43A1, CMTM1, C10orf90, CATSPERT, VLDLR, EXTL2, CCDC120, CHCHD3, CHCHD7, CYP24A1, ELAVL1, DRC8, FAM20B, INTU, CCDC141, CYB5B, ENKUR, IZUMO4, EDN3, MCTP1, RRP1, STK17B, RNASE11, TPCN2, TRMT11, CDH23, FCMR, TTC29, CLCNKB, PON2, ATF7IP2, KCNH3, ZNF718, USP50, ZMAT4, NEK11, PSEN2, CEACAM8, RTKN2, DPPA2, TNS2, SNF8, SFXN4, INPPL1, GABRA1, LMO4, ZFP90, ZNF20, TMEM50B, KCTD19, RIMKLA, CASP10, KRTAP10-10, WAPL, DTX2, RGS1, SUN2, MRTO4, GZMA, RASGRP1, OPRK1, NKAIN2, SDE2, MACF1, MYLK3, PARVA, SLC26A4, SPANXB1, MICALL1, SLCO1A2, SLC7A4
